Paper: PMC11723868
Source: Rummagene, which extracts columns of genes from supplementary tables. Genes are given as human symbols even where the study used another organism, and not in the table's order.

Column: 12672_2025_1770_MOESM5_ESM.xlsx-gene-gene
Genes (22): TLR2, USP22, RIPK1, TSC1, FASLG, TLR3, HMGB1, RIPK3, ALDH2, TNFRSF1A, FAS, FADD, CXCL1, TRAF2, EZH2, NDRG2, ZBP1, SIRT3, NR2C2, TLR4, PLK1, CASP8

Column: 12672_2025_1770_MOESM7_ESM.xlsx-uniCox-id
Genes (35): CCL19, GBP2, HCLS1, BTN3A3, SLA, PIK3CD, CLEC10A, PGR, S100B, HLA-DQB2, SPN, PPP1R16B, C1S, IL7R, NPY1R, PLA2G4A, IKZF1, APBB1IP, APOL6, ABAT, NABP1, BIRC3, TNFAIP8, CD2, COL17A1, ACSL5, CHI3L2, DOCK2, GZMK, SCUBE2, HLA-DQB1, LCP1, HLA-DPB1, ITM2C, CIITA
